Paper: PMC7679371
Gene lists read by software from the paper's tables and supplementary files (Rummagene). Names were converted to human gene symbols, whatever the organism studied; row order is not kept.

Column: 41419_2020_3203_MOESM5_ESM.docx-0-Gene_Abbreviation
Caption: the expression of the selected metabolic genes. Primer sequences are provided in SI Tables 1–**3**  Supplementary Table 3
Genes (17): ACLY, ARG2, ASL, BPGM, CPT1A, ENO1, FAS, G6PD, HK1, HMGCS1, NAGS, NOS2, PDHA1, PFKFB3, PGK1, PKM, SLC2A1
